Paper: PMC5922354
Source: Rummagene, which extracts columns of genes from supplementary tables. Genes are given as human symbols even where the study used another organism, and not in the table's order.

Column: oncotarget-09-18775.nxml--Symbol
Caption: From our recently published papers, 15 molecular markers were evaluated as candidate biomarkers (Table **3**)  List of candidate markers aberrantly expressed in gastric cancerANOS1PRMT5NRAGEMAGED2DPYSL3SYT8TUSC1PDSS2DENND2DMZB1MFSD4SAMSN1BTG1FAM46CGPR155
Genes (15): ANOS1 BTG1 DENND2D DPYSL3 GPR155 MAGED1 MAGED2 MZB1 PDSS2 PRMT5 SAMSN1 SLC60A1 SYT8 TENT5C TUSC1
